Gene lists read by software from the paper's tables and supplementary files (Rummagene). Names were converted to human gene symbols, whatever the organism studied; row order is not kept.

Genes (13): MT-ND4L, MT-ND5, MT-CO2, MT-ATP8, MT-ND3, MT-ATP6, MT-CYB, MT-ND4, MT-CO3, MT-ND2, MT-CO1, MT-ND6, MT-ND1
Column: elife-14552-supp6.xlsx-Supplementary_file_6A-UniProtKB_gene_name; elife-14552-supp6.xlsx-Supplementary_file_6B-UniProtKB_gene_name
Caption: short insertions and deletions (indels) in the CTVT mtDNA population (Supplementary files 4, 5, **6**)  Annotation of single point substitutions.Annotation of individual point substitution mutations in (A) 449 CTVT tumours (see list Supplementary file 4A, excluding back mutations) and (B) 338 CTVT hosts (see list Supplementary file 4F). Annotation was performed using Variant Effect Predictor (McLaren et al., 2010). In cases where a single substitution affects two different genes, the two annotations are shown on different lines.DOI: http://dx.doi.org/10.7554/eLife.14552.020

Genes (10): MT-CO2, MT-ND4, MT-ATP8, MT-ND1, MT-ND2, MT-ND5, MT-ND6, MT-CO3, MT-ATP6, MT-CYB
Column: elife-14552-supp7.xlsx-Supplementary_file_7A-UniProtKB_gene_name
Caption: We identified 1005 single point substitution variants and 2**7**  Annotation of insertions and deletions (indels).Annotation of individual indels (A) unique to CTVT tumours and (B) homoplasmic in CTVT hosts. Annotation was performed using Variant Effect Predictor (McLaren et al., 2010).DOI: http://dx.doi.org/10.7554/eLife.14552.021

Paper: PMC4869914
